Paper: PMC10800727
Source: Rummagene, which extracts columns of genes from supplementary tables. Genes are given as human symbols even where the study used another organism, and not in the table's order.

Column: fvets-10-1337291.nxml-Table_6-Sample
Genes (5): C2 C6 C4A C3 C5
